Paper: PMC6469372
Source: Rummagene, which extracts columns of genes from supplementary tables. Genes are given as human symbols even where the study used another organism, and not in the table's order.

Column: IJMR-148-134.nxml--GOI
Caption: were seen to be upregulated, whereas FOXG1, RPS6, RBM9, RPS17 and RPL29 were downregulated (**Table III**)  Relative expression (average ΔCt) of the GOI with respect to β-actin and GAPDH in semen samples of patient as well as controls and AFC in the gene expression post-yoga with respect to pre-yogaFOXG1SOX3OGG1PARP1RPS6RBM9RPS17RPL29
Genes (8): RPL29, FOXG1, RBFOX2, SOX3, RPS6, OGG1, PARP1, RPS17
